Paper: PMC13460241
Gene lists read by software from the paper's tables and supplementary files (Rummagene). Names were converted to human gene symbols, whatever the organism studied; row order is not kept.

Column: CBDD-108-e70379-s004.xlsx-Input_Genes_for_PPI_and_DGI-Symbol
Genes (680): AAK1, ABCC9, ABCE1, ABI1, ABI2, ABRAXAS1, ACO1, ACVR1, ADAM17, ADAT2, AFF1, AGO2, AHNAK, AKAP10, AKAP11, AKT3, AKTIP, ALDH6A1, AMFR, ANKHD1, ANKIB1, ANKRD44, ANKRD52, ANO6, ANTXR2, AP3M1, AP4E1, APBB2, APPBP2, APPL1, ARID1B, ARIH2, ARL8A, ARNT, ARPC4, ARPP19, ASCC1, ASH1L, ASXL2, ATAD3B, ATE1, ATF7, ATF7IP, ATG9A, ATP5F1D, ATP5MC1, ATP5MF, ATP5MJ, ATRX, ATXN1L, AZI2, B3GALNT2, BACE1, BAZ1B, BBS7, BBX, BCL9L, BICD2, BIRC6, BIVM, BLTP2, BLTP3B, BMI1, BOD1L1, BRAF, BTBD8, C11orf24, C12orf43, C1orf159, C21orf91, C5orf24, CAMSAP1, CANX, CAPN7, CARM1, CAST, CASTOR2, CATSPER2, CBL, CBLL1, CCPG1, CDC23, CDC42BPA, CDC5L, CDC73, CDK3, CDKL5, CDS2, CDYL, CEACAM19, CEP104, CEP350, CEP68, CFAP126, CFAP410, CFAP97, CHD6, CHD8, CHKA, CHM, CHMP1A, CHST15, CHUK, CIPC, CKAP5, CLASP1, CLMP, CLTB, CNP, COL4A1, COMMD4, COPE, COQ4, COX6B1, CRAMP1, CRBN, CREBBP, CREBRF, CRHR1, CRK, CRYBG3, CSNK2A3, CTDSP2, CTDSPL2, CTTNBP2, CUL1, CYFIP1, DAAM2, DBT, DCAF10, DCAF8, DCBLD2, DCP1A, DCTN1, DDI2, DDX17, DDX6, DECR2, DEDD, DENND4A, DENND5A, DHX40, DIP2C, DIS3, DIXDC1, DNAJC24, DNAJC8, DOCK11, DOCK9, DPM2, DPYD, DRC12, DSTYK, DUS1L, DYM, DYNC1H1, DYNC2H1, DYRK1A, EAF1, EDF1, EEA1, EEF2K, EFHD2, EIF2AK2, EIF2AK4, EIF2B1, EIF2S3B, EIF3A, EIF4A2, EIF4B, EIF4EBP2, EML5, EP300, ERC1, ERCC4, EXOC5, FAAP100, FAM13B, FASTK, FAT4, FBXL18, FBXL20, FBXL5, FBXO11, FBXO17, FBXW11, FEZ2, FGF2, FHIP2A, FMC1-LUC7L2, FOXO3B, FTO, FZD4, GAL3ST1, GALNT15, GAN, GEMIN5, GID4, GIGYF2, GLG1, GLO1, GLUD2, GNA13, GNAL, GNAZ, GNB4, GNB5, GNS, GPATCH11, GPATCH8, GPN3, GPR75-ASB3, GRAMD2A, GSE1, GTF2I, GTF3C3, HBP1, HBS1L, HCFC2, HDLBP, HECTD1, HELZ, HERC1, HERC2, HERC3, HIPK1, HIPK3, HK1, HMGN1, HMGN4, HOOK3, HPS3, HSPG2, HUWE1, ICE1, ICMT, IDS, IGF2R, IKZF5, INPP5A, INTS12, IPO5, IPO7, IPO9, IQGAP1, IRF2BPL, IRGQ, IRS1, IRS2, ITGB1, ITPR2, ITSN1, ITSN2, JADE1, JADE3, JAK1, JAM3, JAZF1, JMY, KANSL1L, KAT6A, KAT7, KCTD20, KDM5A, KDSR, KHNYN, KIAA0408, KIAA1549, KIF2A, KIFBP, KL, KLF11, KLF15, KLF7, KLHL11, KLHL2, KLHL20, KLHL36, KLHL7, KMT2A, KMT2C, KPNA3, KPNB1, KRR1, LAMC1, LAMTOR4, LAPTM4A, LARP1, LDHB, LONP2, LRIG1, LRRC58, LRRC8A, LYSMD1, LYVE1, M6PR, MAFG, MAN1A2, MAP1LC3A, MAP1LC3B2, MAP2K1, MAP2K2, MAP3K3, MAP4K4, MBTPS2, MCFD2, MCMBP, MCPH1, MDM2, MED1, MED13L, MED28, MEF2A, METTL16, MGA, MIA3, MIB1, MID2, MIGA1, MKLN1, MKRN2, MLLT1, MMP24, MPDZ, MRPL23, MSH6, MSRB3, MTDH, MTMR10, MTMR12, MTNAP1, MTPN, MTREX, MTSS2, MTUS1, MTX3, MYCBP2, MYO9A, NAA30, NCKAP1, NCOA3, NDUFB7, NDUFS7, NDUFV1, NEDD1, NEDD4, NEK4, NF1, NFATC3, NFE2L1, NFIC, NHLRC2, NID1, NIN, NIPBL, NKIRAS2, NMT1, NOMO2, NOP9, NOS1AP, NOTCH2, NOXA1, NPC1, NPEPPS, NR2C2, NRG4, NSD1, NSD3, NUB1, NUP133, NXPE3, OGFRL1, OSBPL1A, OSGEP, OTUD7B, PABIR1, PAIP1, PAIP2, PAK2, PALM2AKAP2, PANK2, PAQR3, PARD3, PBRM1, PCBP2, PCDHB11, PCDHGA4, PCDHGA9, PCDHGB6, PCDHGB7, PCDHGC3, PCM1, PCMTD1, PCYOX1, PDCL, PDK3, PDK4, PDS5B, PGAP3, PGM2, PHF10, PHF20, PI4KA, PIAS1, PIK3C3, PIK3CA, PIK3R1, PJA2, PLEKHM3, PLIN4, PLPP1, PMF1, POLR2B, PPM1D, PPP1CB, PPP1R12B, PPP1R8, PPP6R3, PPTC7, PRAF2, PRELP, PREPL, PRKAR1A, PRKD3, PRKDC, PRPF18, PSIP1, PTPN13, PTPN14, PTPRG, PTPRM, PUM1, PURA, PXK, QNG1, QTRT1, RAB11FIP2, RAB11FIP5, RAB23, RAB29, RAB3GAP1, RAB4B, RAB5A, RAB6B, RABGAP1, RAD21, RAD54L2, RAF1, RALBP1, RANBP2, RANBP9, RAPH1, RASSF3, RB1CC1, RBBP4, RBL2, RC3H2, RDX, RECQL, REV3L, RFC1, RHOC, RHOQ, RHOT2, RIOX2, RLIG1, RNASEH1, RNF169, RNF19A, RNF20, RNF38, ROCK1, RPAP3, RPE, RPRD2, RPS6KB2, RSF1, RTF2, SAMHD1, SAP30, SAV1, SBF2, SBNO1, SCAF11, SCAF8, SCAPER, SCRN1, SDAD1, SEC23A, SEC24B, SEL1L, SERBP1, SERINC1, SERINC3, SESTD1, SETBP1, SETD2, SETD7, SETX, SGTB, SH3GLB1, SHOC2, SIK2, SIN3A, SLC12A6, SLC25A39, SLC2A12, SLC35E1, SLC35H1, SLC39A6, SLC48A1, SLC7A6, SLK, SLU7, SMARCA5, SMARCC2, SMARCE1, SMC3, SMCR8, SMURF2, SNRNP27, SNX18, SNX2, SNX29, SNX9, SOCS7, SON, SPAG9, SPARCL1, SPART, SPATA20, SPEN, SQSTM1, SRGAP2B, SRGAP2C, SRPK2, SRPX, SRRD, SSB, STAG1, STAG2, STK4, STOM, STRN3, STX17, STXBP4, SUMO2, SUN2, SYDE1, SYNCRIP, SZRD1, TAB2, TACC1, TAF3, TAF5, TAF6, TANGO6, TAOK1, TAPBP, TASOR, TAX1BP1, TCF12, TCF20, TCFL5, TCP11L1, TCP11L2, TEAD1, TEDC1, TEX2, TFDP2, TGFBR2, TGFBR3, TGFBRAP1, THRA, THRAP3, TJP1, TMED8, TMEM109, TMEM134, TMEM170B, TMEM185A, TMEM219, TMEM245, TMEM50A, TMEM64, TMOD1, TMTC1, TNFAIP1, TNPO3, TOX4, TPPP, TPR, TRAM1, TRIM23, TRIM37, TRIM44, TRIM56, TRIP12, TRIQK, TSPAN18, TSR1, TTBK2, TXLNG, TXNIP, UBAP1, UBE2V1, UBE3C, UBE4A, UBQLN1, UBR3, UBR5, UBXN7, ULK2, ULK3, UPF2, URB1, USP14, USP27X, USP32, USP34, USP37, USP8, USP9X, UVRAG, VIRMA, VPS13B, VPS13D, VPS28, VPS9D1, VRK2, WAC, WASF2, WASF3, WDFY3, WDR19, WDR44, WDR47, WDR48, WDR7, WDR76, WDR82, WNK1, WWC2, WWP1, XPO7, YAP1, YJU2B, YLPM1, ZBTB16, ZBTB48, ZC3H13, ZC3H14, ZCCHC2, ZDHHC20, ZFHX3, ZFR, ZFYVE27, ZFYVE9, ZHX3, ZMIZ2, ZNF106, ZNF134, ZNF221, ZNF264, ZNF322, ZNF426, ZNF513, ZNF518B, ZNF570, ZNF609, ZNF646, ZNF649, ZNF677, ZNF699, ZNF770, ZNF778, ZNF805, ZNHIT1, ZRANB1, ZSCAN21
